Source: Rummagene, which extracts columns of genes from supplementary tables. Genes are given as human symbols even where the study used another organism, and not in the table's order.

Genes (115): SUV39H1, BRIP1, VEGFA, SYNJ2BP, ZNF850, CASP14, FOXO1, PTGES, PLAT, NPFFR1, SLC30A4, TIMP3, JMY, TNFSF15, FAM110C, AK4, SYT10, TPPP, FBXL17, MALT1, TIMM10B, PIGW, RABEPK, SCUBE3, EPHA2, CLSPN, HIC1, EREG, ACER2, CDC6, ANOS1, SRF, INAFM2, METTL2A, SERPINE1, GTPBP4, XDH, FSTL1, SYNE3, ZBED8L, GXYLT1, DSG3, ZC3HAV1L, SEMA5A, BCAS1, MBP, BZW1, NECTIN4, BCL3, FREM2, TNFRSF10D, ADAM19, DAPK2, SOWAHC, SHCBP1, SH3BGRL, TMEM50B, FLRT2, ACTBL2, CLDN1, ZNF284, LRRC7, KBTBD6, FOXN3, HOXA13, IFFO2, RRP1, HS6ST3, OSMR, HOXC12, ATOH8, TRABD2A, HSPA2, EFNA1, F3, STK17A, NOLC1, ADAMTS14, COA7, SH2D5, CTPS1, PERP, AK2, PMPCA, EIF4A1, MAP3K2, MAP3K9, GSTM3, C9orf85, ORC1, PPM1L, DMRTA1, CYP7B1, NANP, GSDME, TMEM170B, EFNB1, PSCA, PLCD3, SMURF1, KRT80, CDCP1, MARCKS, EPB41L1, RNF115, NAALADL2, ATAD3B, ID4, UTP25, PXMP4, TP53INP1, LOC128125816, TET1, PTGS2, STK38
Column: aging-16-205738-s001.docx-0-mRNA_ID

Paper: PMC11087093
